Paper: PMC8050774
Source: Rummagene, which extracts columns of genes from supplementary tables. Genes are given as human symbols even where the study used another organism, and not in the table's order.

Column: mmc6.xlsx-LRPPRC_Phosphosites_OXPHOS-HsHomolog
Caption: Supplemental Table S5
Genes (33): NDUFA8 NDUFB9 UQCRB ETFA UQCRH ATP5PB ATP5PD DMAC2 NDUFC2 NDUFS1 COA6 ATP5F1D ATP5PO SDHC ETFB NDUFB1 ATP5F1A ATP5F1C ATP5ME COX4I1 HIGD1A COXFA4 PMPCB COX11 NDUFB3 SDHB CYCS ATP5PF NDUFS7 NDUFB10 ATP5IF1 NDUFAF4 NDUFB2
